Source: Rummagene, which extracts columns of genes from supplementary tables. Genes are given as human symbols even where the study used another organism, and not in the table's order.

Genes (5): CD276, ERBB2, KDR, L1CAM, NF1
Column: 40478_2025_Article_1965.nxml-Table_3-Clinical_classification

Paper: PMC11871713
